Paper: PMC9977282
Source: Rummagene, which extracts columns of genes from supplementary tables. Genes are given as human symbols even where the study used another organism, and not in the table's order.

Column: elife-77345-supp1.xlsx-Sheet1-Unnamed_2
Caption: Flow cytometry panels
Genes (11): CCR2, IL3RA, PTPRC, CCR7, CD14, CD19, SELL, CD86, THBD, CD83, NCAM1
